Paper: PMC3598081
Gene lists read by software from the paper's tables and supplementary files (Rummagene). Names were converted to human gene symbols, whatever the organism studied; row order is not kept.

Column: emmm0005-0413-SD4.pdf-0-Gene
Caption: displayed for LY75 and ERBB3 (Fig. 3), HOXB13 (Fig. 4) and ADORA2A (Supporting Information **Fig 1**)
Genes (10): ADORA2A, ATP2C1, CCDC59, CLDN4, ERBB3, FDX1, GFI1, GSTM5, HOXB13, ID4

Column: emmm0005-0413-SD4.pdf-1-LY75
Caption: displayed for LY75 and ERBB3 (Fig. 3), HOXB13 (Fig. 4) and ADORA2A (Supporting Information **Fig 1**)
Genes (8): NAT1, PPARGC1A, SLC9A6, SULF2, TDG, TFF1, TKT, XRCC5
